Paper: PMC8510532
Source: Rummagene, which extracts columns of genes from supplementary tables. Genes are given as human symbols even where the study used another organism, and not in the table's order.

Column: msystems.00864-21-sd001.xlsx-SNPs_in_evolved_isolates-Unnamed_6
Genes (5): C2, C3, DIO2, DIO3, F2
